Paper: PMC4351975
Gene lists read by software from the paper's tables and supplementary files (Rummagene). Names were converted to human gene symbols, whatever the organism studied; row order is not kept.

Column: 12920_2015_78_MOESM1_ESM.xlsx-Supp-Table-1-Unnamed_2
Genes (397): ATP11C HEATR3 HNRNPK CADM1 KIAA0040 MXRA8 MYH11 CRYBB2 KCTD10 LAMP2 DDR2 SCARA3 DEF8 GSTM3 MDM4 MYLK4 CD163L1 SMOC2 RGS18 FASTKD3 DPAGT1 ORMDL3 ATP2A3 BACE2 DDIT4 TRIM6 CPM HDC NEFH FHL5 ENPP1 AMACR RTN4RL1 ZP3 HRCT1 CES1 RASL11A AVP RGL3 IGSF3 IL4R FMO1 RPS23 KALRN H6PD FAM149A PPFIBP1 ATP5MK DSTYK KLRG1 USP36 ITM2A ADD3 SPTLC1 CCL19 SOD2 PDLIM7 THBS1 ENDOG TNN SLC38A10 N4BP2L2 CSF2RA RWDD3 ERAP1 PCK2 SHE NIBAN1 SOCS6 PPP2CB XG CLIC6 FZD8 SF1 PLGLB1 MYH1 CC2D1B LRRC34 MS4A6A PABPC3 TSPAN5 EIF3CL SLC25A26 UGP2 ITGB1BP1 DDX17 CASQ2 FHL2 CYTIP LAIR1 MAMDC2 GSTM5 PLCB4 DUSP1 TRAF5 FLT3LG MCOLN3 TSGA10 PLD6 EPM2A FKBP1A TTC12 ABHD1 OSGIN1 FLNC STK26 SMAD7 SOCS5 ENPP3 SLC7A10 VIT HLA-G RPS26 SHC2 FAIM CRTAP RBP1 PKD1L2 POLR2J2 TMEM50B PDIA4 PGM5 ABHD12 NR2F2 MEST FXYD6 SMG7 OLFM2 CYTH4 FCER1A CDC25B MFF TOP1MT KCNIP3 CDC42 CCRL2 EPHA3 MTMR11 EPB41 NEDD4L ZNF415 SDR39U1 FBXW8 PLXNA3 KCTD15 ITPRIPL2 IPO8 TMEM200A CHI3L1 AP3S2 GSTT2B OAS1 SERTAD4 TMEM187 PLAAT5 RNF150 REEP1 CEP290 DNHD1 FAM47E TAGLN TSPAN32 AMFR ZSWIM4 IRAG1 ENO2 UBR7 FMO2 MARCO NARS2 MICA TFPI2 REEP2 RHBDL2 LCLAT1 FAM114A1 NAPEPLD TSTD1 PFDN2 PTGS1 GJC2 AFAP1L2 ARHGEF28 CCND1 MEGF9 IRF4 CORO2A MAL2 COL4A5 SEMA6C HSD17B13 ANKRD20A1 PRDM8 SYT11 CYP3A5 LINGO1 TPCN2 BPHL IGF2 SLC19A1 PDE9A LGALS3 RGMB FHL3 GPATCH4 TENM4 TPSAB1 ANK3 PEG10 LIMCH1 MYOM2 IP6K2 NFATC2IP TPSB2 RNF213 APIP AHNAK KIT THBS4 CYP26B1 CHN2 CAV1 AMY1A TSPO HEXA RANBP3L LRRC1 TNMD SUCNR1 KITLG CD300LG COLEC11 ARL17A CPA3 TPM2 SLC1A7 IGFBP2 LMOD1 RPH3AL TRPC6 CHURC1 PKN1 PLAT ENTPD4 SLC25A37 POLR1C CKAP2 ACTRT1 IGDCC4 TIPE3 TENT5C ENTPD6 ANKRD36 MTUS1 GSTT2 EPB41L4B MOCOS KDELR3 PIK3R1 SCD UPK3BL1 SGCD ACVRL1 LRRK1 MAFF NCAPD2 STC1 NPR3 OGN CBLN1 MYOC FOS GIMAP7 ZHX2 MGST1 USF1 PLA2G4C P2RX6 FOXS1 RASGRP2 FAM86B1 LRRC37A CPEB4 MAPDA CADM3 HIGD1B CX3CR1 EDC3 RGS3 TTC38 GADD45G PIP4K2A PCDHB12 ATP1A2 TAF1C ANO3 DTX3 BIN3 CTSC HEY2 BHMT2 OSBPL10 SMC6 HLA-DRB4 CAST PPIL3 INPP4B MXRA7 PDGFA PLEKHG6 POLR3E CDK5RAP2 FUT6 ALPK2 DENND2B HSP90AA1 ATRN PARVB RCAN2 AKAP12 CYP2E1 ERC1 ERAP2 SLC22A3 SEPTIN5 MCF2L TMEM37 MPZL2 TNNT3 SNX7 APOBEC3F RNF41 ST6GALNAC3 POLR2J TMX4 CD79B WWOX ZNF626 GSDMB SLC25A42 ZDHHC11 KDSR ANO2 ANKRD16 MIX23 PEG3 ADI1 MSMO1 FGF1 FAM13A DHRS4 FMOD DCLRE1C OXT AMY1B F8A1 H4C12 GNLY B4GALT6 RASSF9 TSPAN1 PLEKHA6 DHX58 IL27RA SYCE1L MC5R ALKAL2 GTF2H3 PLIN5 CCL8 ARK2C GABBR1 HOPX ZNF232 CLSTN2 CAMK2N1 LDAF1 ARHGEF19 DHRS4L2 TRNP1 ACTA2 RGP1 ADAM19 GOLIM4 MYLK RSU1 RAB20 CLEC4A CHST13 SOS1 HLA-DPB1 ZNF285 ELOVL3 CALD1 MAP1A TRARG1 SLC38A1
